Source: Rummagene, which extracts columns of genes from supplementary tables. Genes are given as human symbols even where the study used another organism, and not in the table's order.

Genes (155): TAOK1 CCNT1 PFAS RPS27 RPL35 NFAT5 HAUS2 FAM161A DUT MT-CYB HSD17B7 FOXP1 CYB5D2 TSC2 CPNE7 MAN2C1 CACNB4 RPS5 KIF14 PURB ZDHHC17 ZNF609 FBXL3 CRELD2 KAT6A SREK1IP1 SMARCA2 FAM227A BTAF1 NSMF VPS13A APC TNRC6A GJC1 ACER3 ICE2 ZNF791 RAB3GAP2 FZD3 GDI1 PSMC3IP CIT ZCCHC8 SGO2 RBFOX2 RHOH BAZ2B MAFG TTN HERC4 COPS7B TCHH MIB1 SNTB2 LENG8 RSRP1 ANKRD36C UGGT1 FNIP1 TERF2IP FAM217B RPL10 TNPO3 LRRC57 DUS4L RPL12 ZNF92 SETD2 BRCA2 GXYLT1 KPNA6 LCOR CASP8AP2 AGO3 WSB1 CHTF18 FOXJ3 ZFC3H1 ZNF148 SP1 MT-ND2 RPL27A TRIM33 USP49 ZYG11B GPATCH2L HNRNPUL1 SOCS4 KIDINS220 FRYL TRIP11 CREBRF MAN1A2 CEP350 CACUL1 GOLGB1 GOLGA4 ANKRD12 DDX39B ACADVL MT-CO2 NFIA GPSM2 MT-CO3 HPS5 RPL39 LSG1 GPBP1L1 ZKSCAN1 MICAL3 SMYD4 FAM91A1 YBX1 KIFC2 DCAF5 UQCC1 TPRN RFX3 MT-ATP6 SQSTM1 RPL37 STIL CLPB RESF1 MT-ND4 MT-CO1 SPEN ZNF587 MINDY2 ZNF789 ZNF664 MT-ND1 RPL37A MRE11 QTRT1 AHNAK NBEAL1 SBF2 TRIM52 NFATC3 CSPP1 TMEM116 POU2F1 CTTN MED13L PCSK7 PLCG2 RPL18A EPM2AIP1 MT-ND5 RPS13 ASXL2 MASTL EYA3 VPS53
Column: ppat.1012341.s015.xlsx-P3_DEGs_cluster_E3_RNA-Unnamed_0

Genes (14): AIF1 LRRC75A RPS29 C1orf56 RPL34 RPL6 TMSB10 RPS26 RPS21 RPL22 RPL35A RPL24 RPL31 PHKG1
Column: ppat.1012341.s016.xlsx-P3_DEGs_cluster_B_imputed-Unnamed_0

Genes (2406): IGF1R CRK SPOCD1 CFAP210 TBX4 CRP SHTN1 CHN2 DSG4 CHDH TRIM49B ASMT SLC44A5 PRKAA2 ZNF432 KIFC2 SNAP91 PIK3C2G CDH2 TMEM52B ZNF804A CABCOCO1 IL11RA C18orf63 COL22A1 FBXL7 AOC3 MACROD2 TECTA USP43 PLCXD3 NCAM1 USP40 ANGPTL5 TEX36 LEKR1 MMP10 PGR ZNF383 PLA2G4A PI15 ZC3H3 ZNF22 ZNF626 ZNF749 CYP2E1 ZNF765 CFAP300 PLIN5 CYP2C18 ANKRD22 HEPACAM2 ZNF493 BICC1 TAOK1 NEB ZNF845 STAP2 ELAVL3 VAMP4 NINL WWTR1 SH3D19 MEPE TBC1D4 PPARA FLT1 GOLGA6L7 RIMS1 AAK1 PSMC3IP PLOD2 MAFK LRRTM4 IL18R1 CTC1 ATRN NUAK1 TRIM48 PCDH11X DMRT1 SERPINE2 ADGRL1 RASA4 EYS GREM1 C4orf17 GUCY1A2 TPRN ZSWIM9 KLHL28 COBLL1 SCNN1D HDAC9 CATSPERE RAVER2 LRATD1 ARHGAP20 GRIA4 LTBP3 IRF7 GPAT3 EPM2AIP1 CSRNP3 SPATS2L ABAT DACH1 TAS2R4 OTUD7B MAP4K3 RNF125 SENP7 SLC35E2B CLCN5 ZNF473 TGFBR3 PIAS4 TTC39B DGKI ZNF583 NFYA BEND7 SACK1B FYB2 IFIT2 KALRN PDGFC GCA AOC2 ESYT3 OR10A2 CATSPERT USP32 AKAP6 NUDT17 MAPK13 PALMD HRH1 MYH13 ZMAT1 ANKEF1 CTH ABCA9 ABCA8 PRIMPOL UHMK1 SCN3A SEMA3E BRD1 ELF5 NCKAP1 SLC4A8 ZNF525 SULF1 ANOS1 PHLDB3 ZNF789 MADCAM1 TIMP3 NUDT16 MITF ZNF175 GRIK5 ACSS2 TIGIT GNAI1 UCP3 KLHL17 TSPOAP1 CXADR MICAL2 CMYA5 RASSF8 SERPINB5 MET RGL3 CRYGS BCAS3 DGKB CCBE1 TCF7L2 KIAA1549 ITIH5 TPH1 MYL1 MRC1 DNM1 PID1 ETFBKMT COL4A3 CLDN16 TNFRSF19 EBF2 RCAN1 AK9 GPR19 CTDSPL CELF4 CCM2L CRAMP1 P3H2 CFAP90 TAF1L SNX7 TMEM100 ANKFN1 CPLX3 GABRB2 SETD2 ARHGAP23 RNF157 USP18 COL24A1 TSHR EXPH5 HBEGF GDI1 SPOCK2 CALB1 CCDC17 RPE65 DNAH9 ZNF813 FCAMR MYRFL BBS5 DNAH11 JMY DDX25 JAKMIP2 PLXNA4 DNER PCDH9 SLC30A8 RAPSN ZPLD1 ZC2HC1C CD96 TRIM44 IRAK3 OSMR MORN3 RHEBL1 OR2G6 LMNTD2 TMEM236 PSG2 FAM216B F2R ADGRL2 C1orf54 IRF4 FBLIM1 RORA DNAJB4 APCDD1 STARD10 TSHZ2 SCGN AGBL3 RUNDC3B KIAA1217 EPS8 LYPD1 GDA BMP5 C4orf54 ZNF461 PLCB1 PRDM7 TMCO5A RNF217 SLC26A7 ZCCHC4 NELL2 DCLK3 COL27A1 SAXO2 CCDC110 NPIPB15 COL21A1 RNLS SLCO1A2 CLNK GRIN2B NEGR1 AGAP5 KCNAB1 KLHL1 ANKRD62 EEF1AKMT3 VNN1 AMPH CCNJL LIN28A PDZK1 CAPS2 FGF17 CASZ1 PDE4DIP DOCK5 CDKL2 PRSS12 CHML NAV2 CDH19 SLC25A29 RAB33B SLC30A10 MINDY1 RAB27A SHROOM3 TPRG1L STK32A UGT2A1 OR51L1 FOXD4 PCDH17 KANSL1L SCAND3 MYO1E CCDC149 BAZ2B OSR1 ZNF486 HOXC10 EPB41L5 SYNJ2BP NTRK2 ENPP1 DHFR2 ZNF880 KATNAL2 PTH KCTD11 SHANK2 SLC4A4 FRK FMO5 RBMS3 ESAM SAMD5 SLC6A3 ERMN GNRH1 CLDN18 FBXO31 ARK2C SLCO1B3 NDFIP2 GRM8 HYCC2 DCDC1 SMARCA1 ATP8B2 CREBRF CDH9 RNF185 SMCO3 FRZB DSC1 PSTPIP1 SLC22A1 LOX PGM5 ALDH1A2 OTUD7A MYBPC1 ZNF12 NAXD WDR64 MROH9 PTGFR DEPDC7 COL19A1 GOLGA8N CACHD1 BAAT ZSCAN29 TERF2IP CDC14B PGM2L1 OPCML GNAL PRELID2 GRAMD2B COL14A1 CCDC68 NALCN ITGA6 GPR155 ARHGAP24 NDP TPRG1 CDH7 LDHC SPINK6 TMTC2 TLE1 SYTL5 EOGT LMTK2 CORIN MYOC ALDH1A3 SPTB TXK C19orf81 CSN1S1 PLEKHS1 TDRD7 TP63 NRK CCDC178 COL6A3 HEXIM1 MCHR2 GALR2 FHIT SLC30A4 BTC LPAR3 CEBPA ZNF480 LIG4 OXCT1 HSD17B7 ZNF236 PKHD1 SPX LDLRAD3 RHPN2 SPRR2G AKAP3 GNAQ CHST8 KIF27 KCNK10 SEMA5A FAP IL1R1 CTNS KNG1 NCR3LG1 LRP1B C13orf42 ZBTB3 SP140 BARX1 RASL10A TMEM64 TRAPPC2B AKT3 TPST1 AK7 JRKL PAK5 ZNF793 DNAJC25 FILIP1 MRAP2 GCM1 KCNJ16 ATG14 ZCCHC14 DNAH14 CMBL TNR KLF9 FAM124A TJAP1 TRIM77 UNKL ID1 YPEL3 ASGR1 ZC3H12C SNORC MAGI3 FSCN3 ASH1L COL5A2 CCNB3 PTHLH NHSL2 COL2A1 MCOLN3 LAMC2 SLC8A1 CASP1 EPB41L4A PLD1 DLGAP2 TMEM240 PLXDC2 ZNF701 GATM DAGLB SLC38A4 PRRG1 FBXL3 ACTN2 SYNE3 ITGA7 ENO4 NKIRAS1 ZBTB16 FNIP1 MAST4 ATXN1 RBMS1 ZNF354A LAMA2 OR2T33 EXOC8 C1orf226 ANO1 ERG CFAP44 JOSD1 ISYNA1 NPNT LIPI ZNF28 PLCG2 FAM114A1 FAT3 SEMA6A TMPRSS11B CC2D2B PAX3 MB21D2 ATP8B1 SERHL2 PRKG1 NOTCH2 WDR87 CLDN8 DNAI4 MYH15 GLYATL1 GRAMD1B STOX2 ZNF778 HS3ST3B1 PROS1 USH2A CCDC62 TLCD4 PARP14 DSC3 WT1 FGF4 EGF RNF148 SYCP3 DAB2 RYR2 TRPS1 EDNRA PLCXD2 MCC TECRL SPANXB1 ZNF565 PLEKHH2 AKAP17A VPS37C ASXL3 INSC TNFRSF11A TMCC3 TENT5A NBEAL1 EVA1A ZNF182 MTUS1 SPRR2A MATN2 CNTN6 FRY COL7A1 PKHD1L1 ARMC12 COL9A1 PTPRG SLC12A6 CMTR2 WNK3 F13A1 ADAMTS6 SGCG TFAP2B ARHGAP32 WDR17 GRIA2 PHACTR2 NOL4 EFNB2 ITGA1 CNGB1 FAM53A WDR72 TMEM45A POMC LAMA4 PLCB3 RAD51AP2 GNG12 RETREG1 TENM1 APOE S1PR1 FBXL20 RIC8B GLCE VSTM5 GPR68 ONECUT2 RSPH4A PEAK1 MIB2 GHR CCDC141 MMP16 RYR3 ZNF521 EDN1 PKIA ITGA8 ERBB3 IAPP ZNF160 MSR1 DAPK1 ZNF761 DDX39B MICU3 ARHGAP26 PRKAG2 OPN3 PASD1 WWC1 TNFRSF18 TDO2 ZNF551 CPNE4 GRIN1 PAN2 SLIT3 KCNN2 OLIG3 ATG9B AADAT MAPK8IP2 THSD7A MARK1 SETBP1 KCNK1 PPFIA2 ARHGEF37 LRRC17 FOXJ2 DNAH10 PAK3 TMPRSS11E F5 PRUNE2 IQCH EDEM3 PTPN3 VANGL1 TM4SF18 RIMBP2 SOX2 PTPN20 GOLGA6L10 CSMD2 ANK3 RND3 CR1 CCDC112 PDE3B CLDN12 RASEF ELAVL4 CLDN15 SPINK5 ZNF264 IGSF3 ADGRL4 ZNF571 TBX5 BMPR2 AMH AGAP6 CFAP43 TRPC1 GUCA1B NCKAP5 FBXO27 PAPPA2 PLXNA1 ZKSCAN7 TIAM2 PCDH19 UGT2B7 GRXCR2 ZNF143 ZNF34 ADAM11 KIF3C MOB3B STMN2 PPM1D GFRA1 CCT6B ZBTB8A PPP1R14C MISO1 ABLIM2 PRAMEF14 ZNF14 PYROXD2 NUP210L FAT1 CDC42BPB AMBN MYRIP PLEKHA5 AGBL4 CAP2 LZTS3 C11orf87 RNASEL IFT56 PPARGC1A CPNE8 IQSEC1 DCDC2 CHRM3 FGF20 F2RL2 OR2A12 RAB11FIP1 MPDZ PCSK2 SPTBN4 TFEC KCNAB3 PDE1C KIT STK35 FAM219A ATL2 MEGF10 ALDH1L1 HTR2A CCNL2 MMP13 PDE7B SPTLC3 CCDC7 THSD1 GABRA1 NECTIN3 BCO2 CDKL1 COPZ2 MYO6 MMP27 RNF128 NEK3 ADCY2 RAP1GAP NTNG1 GDF9 BAG3 ALOXE3 TRAT1 RBM48 CASS4 CERS1 FMN1 ZNF546 WNT2B SSPN NFIB CACNA2D3 GPATCH2L CSMD1 ASB15 SLC22A23 SERINC4 SCN11A TCERG1L CNTNAP3B NEK11 PNLIP COL1A2 ERC2 DHX32 KIF13A DQX1 ZFHX4 SOCS4 BRINP3 MLIP CYTH3 DPP10 CLCN7 C2orf92 TRMT9B MOSMO CERS6 ATAD3C PCOLCE2 FNIP2 RAG1 TNXB BRSK1 HSD3B7 RAB27B ZNF322 RBP7 TNFRSF10D TTPA ITGB6 ADAMTS3 ATP1B2 FNBP1L FNDC3B OR2AG1 FUT9 EPHA7 ABCC9 FAM13C PTPRS RGS18 DSG3 CNTN4 TNFSF13B RFX3 TLCD5 TSPAN19 VGLL3 MINDY2 TENM2 ANK2 SEMA3A C4orf33 TMC7 TAF4 ZNF888 TES GUCY1A1 DNAJB9 LRP12 EPB41L4B MATCAP1 KIAA0232 SYT1 AMY2B ADAMTS19 B3GNT9 ESRRG TRABD2A KL HEPHL1 MYF5 FICD FRMD4B DCBLD2 KCNJ14 CAPRIN2 KITLG DDAH1 SYNJ1 RHAG RAB4B ZNF555 GSPT2 OCLN HS6ST3 RAB3C SCN8A COL4A1 ZNF616 UGT2B15 CHL1 PTK7 TMEM168 CFP ZIC4 STXBP5L SLC36A1 CSMD3 SPMIP4 IZUMO4 NLGN4Y KCNH1 LAMP5 ICAM5 PAPPA CSNK1G1 TRPM6 SELPLG CBLN2 OR2B6 DPYSL3 LATS2 CPEB2 TENT5C RSPH1 PPP1R3A GPRIN3 CSF2RA C7orf57 TRIP11 PRKAB2 ADAMTSL1 ZNF611 HES7 NAT9 NMUR2 MEIOC COL11A2 HMBOX1 TFPI ARMH4 NPIPB6 ZSCAN21 GALNTL6 TMEM255B DNAH12 ZNF669 ANKRD30A CYP2B6 MSRB3 VWCE EGFR DDR2 OLFM3 APP ZNF3 SOX30 IL23R GCNT4 KLKB1 EDIL3 ZFR2 HABP4 RIGI DENND2A ALS2 BTBD8 POLG2 NOL3 TRIM71 ALCAM BHMT TM4SF1 CRY2 PPP1R12C PTPRH ANO4 HAPLN1 BIVM SS18L1 SPIRE2 DZIP1 SLC2A13 CCDC170 CALCRL ZNF18 HUNK SCN2A CNNM2 GABRG1 CAVIN4 CCDC137 NPVF DYNC1I1 DRAM1 SVEP1 PDZD7 CPEB3 RALGAPA2 BCDIN3D PRRX1 TGIF1 CCDC30 RPS6KA6 RASL12 RBM20 AKAP7 SCGB1D1 ADGRF4 RAB38 CCDC50 ACADVL DMXL2 FBN1 DOCK1 CA2 NCAM2 SYDE1 DENND1B ZNF77 FAM185A GRHL2 NRN1 SYTL2 MAP3K21 ELL2 CFTR CITED4 PRRG3 SPAG17 ACER3 CACNG3 RSPH3 DIRAS2 ZBED2 PLEKHM3 SLC9A1 LDHAL6B CCNT1 LATS1 BRSK2 DPP4 TRPA1 AGAP1 ALDH8A1 PLA2R1 RAD9B RANBP17 ZNF81 LRRK2 WDR35 PRDM6 WTIP SLC7A9 TSPAN8 SPSB4 ERCC2 GSG1 DNAJC6 ZMAT4 SRGAP3 COL25A1 RFX4 ERICH3 AMY2A CARD9 PAIP2B SULT1C2 ANO3 KLC4 ZNF600 ADAM28 LUZP2 SCN1A CD8A GUCY1B1 PLD5 SGK1 CSGALNACT1 KDM7A MAN2C1 AKAP12 CPED1 SP6 SKIDA1 TMPRSS11A DMPK PCDH11Y NSMF THAP2 MAPK10 EFHB MOK FILIP1L TTN FKTN GJA8 GAB3 RSPO3 SERPINB8 CCDC146 FCER1A SNX9 MCTP1 MYLK WIF1 HSPA4L MGAT4C ZNF331 LUM PLEKHA1 CRABP2 TBX19 ZKSCAN1 CNTNAP5 FRMD6 CSF3 SMYD4 CLIC5 CRISPLD1 ISM1 DZANK1 TSPAN12 ZNF468 KCNH5 FSHB PRDM5 PLK5 ADAMTS20 CELF5 VIT MPZL3 DIO2 FBXO30 HMGA2 CYB5R5 TEX14 VEPH1 ALB ARHGAP31 KCNT2 SDC2 CCDC73 BDNF DISC1 ZNF417 CCDC150 TRIM52 MGST1 AXDND1 TMC3 LGR4 CD44 LAYN CNTNAP2 KLHL3 SETD1B AOX1 NRXN1 THRB LRP2 GBP7 CCN6 CRTAM POLH APBB3 CPB1 RNF222 GNB4 THAP10 NANOG PPP1R9A KANK4 SPTBN1 GPRC5B ME1 CLEC4A RBM46 GRM1 MYO5B ZNF57 RAB40C FLT3LG SPEG GALNT3 SPOCK1 SERPINB2 NIM1K TSPAN10 SEMA3D SLC5A11 EML5 PLCE1 FAM169A ENPP2 EXOC1L SAP18 SOSTDC1 UNC13C ITGAV PCDH7 LMO3 TMEM74 PKD2 THAP9 LIMCH1 CDS1 KDELR3 PLK2 RPL17-C18orf32 NEXN CLIP3 CAMK4 MTERF1 HDAC4 PCGF3 ZNF721 FAXC PRR9 LTBP2 ANKRD31 NHLH1 DCX CRYM NETO1 POGLUT2 SRC GRIA1 RFX6 ABCD2 ZNF771 MBNL2 ABI3BP TNMD RAG2 STX11 AHNAK HOOK1 RNF139 FRS2 LRRC7 AGBL1 PPP1R17 TPM1 CFHR4 TRPM3 SCRG1 PTPRZ1 IGSF11 CTTN OXGR1 NEBL FERMT2 BARX2 ST18 FAM227A MERTK GCNA ADARB1 IMPG2 SOX5 CYP27B1 WNK4 TTPAL SLC24A2 SLC13A1 USP54 GABBR2 CNGA1 FAM168A PLAG1 FAM209A SOX6 FBXW10B ACTA1 HFE CAPSL SCN7A NYNRIN KCNC2 STEAP2 CTNNA2 SPEF2 MYH3 ZFP2 MCF2 SYT14 SATB2 UGT3A1 FHDC1 AKAP19 ASB5 MCF2L CHTF18 DNAH7 OR1D2 MAP7 AGAP9 KLHL21 UGT8 GRK3 CBARP NBEA TEK MYOZ2 BNC2 EFHC2 PBX1 WNT2 PLXNA3 SMPD3 SOHLH2 TRIM2 CXCL12 PCDHB5 ZDBF2 ZNF92 SYBU PARP16 KLB KLHL23 ABCA13 RGS22 PTPRK SPATA9 FKBP14 NPY5R PCSK5 PCDH18 COL6A5 NLGN1 ZNF543 NACA2 ULK2 PDE5A SUSD5 KPNA6 CDKL5 TBCE POGLUT3 IL18 CYSLTR2 RNF11 YES1 PLD2 KCNH8 IGFBP5 SORBS3 CPNE7 GPR137C POLR2A TACSTD2 SLC7A2 LIN52 ZNF844 CNTN1 PPM1H TMTC1 GOLGA7B LGSN CRB1 TMEFF2 NRP1 SLIT2 PARD3B OSTM1 TCAF1 DNHD1 OR4K17 NFATC1 SUSD1 HGF ICE1 MSANTD2 TMED6 SOWAHC CC2D2A ZNF623 PAM16 ARL9 TGM7 CSAD TINAG ZDHHC17 UEVLD NRP2 RNF150 BCAR3 SLC4A10 GREB1L NR2F2 ZYG11A LRRC53 FGF18 LHFPL2 EDNRB DOK6 LRRN3 AHCYL2 NR5A2 GOLGA3 CEBPD ADGRF5 EVI5 B3GNT6 CAVIN1 CEP70 SEZ6L MYH1 ZFAND2A OR2M3 CBX7 NR3C2 COBL KCTD16 TBX18 INPP4B SLC36A4 PDGFRL TBC1D16 SLC9A2 CSKMT FMN2 DSE NMNAT3 ZBTB20 SLC9A5 ADRA2A HCFC2 KIAA0513 KISS1 PRDX2 EYA1 OR8G5 INHBA PDE4D DSP SMARCA2 CFAP91 ROR2 FAM120C BNIPL OVGP1 LENG8 NFE2L3 CCNYL1 EFCAB5 MROH8 NXPE4 PTPRD WDR53 CACNA1G TMEM196 ZNF347 UBN2 METRNL PDE3A SV2B POPDC1 DKK2 ZNF774 ZNF791 GRIN2A STON2 CLVS1 KLF7 TAB3 FOXP2 TUBGCP6 RAB3B RPL27A DLC1 MUSK ASZ1 CTDP1 ZNF805 APBA2 MTCH1 ANO5 PLCB4 STON1 TECPR2 STAT4 JPH1 COL3A1 SELENOW SLC7A14 CSRNP2 GOLGA6L4 ZNF440 KHDRBS3 PON2 JAK3 CORO2A ME3 SNAP25 SPATA18 HHIP RBFOX1 VIL1 CATSPERZ TLL1 DNTT SEMA3C TRIM36 PIP5KL1 CASP4 C8orf34 ASCL1 ZNF462 HPGD NLRC4 PROX1 CRIM1 MAOB CALCR VGLL2 DST MAP1LC3B MTMR2 LHCGR TTBK2 SLC9A9 CDH12 BRICD5 RGS12 OSGEPL1 FGFR2 TBC1D8B COL12A1 MEP1A SLC22A2 ELL TBC1D30 PLPP5 PAH ARHGEF28 ADGB APC ELMOD1 ZNF594 DCHS2 ISL1 MOCOS DCUN1D3 GRB14 CYP2C8 MAK FGFRL1 CNNM4 KYNU PFAS CDKL3 HECTD2 BRINP2 SPMAP1 CLEC7A ANKRD42 HSBP1L1 CARD18 CYP2J2 CASP8AP2 NRIP1 DSCAML1 ALK PTGS2 CRYBG3 EFNA5 GRIK4 PCDH15 DNM3 SLC19A3 MYSM1 LCA5 CACNG8 L1TD1 NR1H4 ZNF536 ENOX1 ZBTB46 CDON DCT ZGLP1 MBD3L2B LNP1 TEF SLC10A2 TNN NPY1R DCN SCUBE2 ZNF850 FGF2 TMCO2 COL4A4 SORBS2 FAM53C COL11A1 HSD17B13 TET2 PNMA5 KLHL33 CDK5R1 FYB1 ATP1B1 NRG1 NRCAM PRKG2 SLC1A3 PEG3 CCDC144A BMPR1B PRDM9 AMMECR1L CNTN3 CCDC186 TNC CYB5D2 DDX60 NUTM1 KCNK6 WDR5B NEUROD1 GALNT13 BRDT DLGAP1 DLG2 RBAK ROBO2 DPYS LPL PLS1 WFIKKN1 SNTG2 ZNF654 GAB2 INSL3 INPP4A CYLD ZNF385D ACTN3 RIMS2 ITGBL1 DAB1 NDEL1 CEP126 ADGRB3 UGT2B11 PXYLP1 ABCB1 GJA5 FOLH1 CHN1 SQSTM1 MAP2 DRP2 AASS ZFYVE26 HYDIN SLC18A2 SLC17A5 SH3GL3 SLC35F4 ZBTB34 TMEM212 EBF3 CTSK FRMPD4 CXXC4 ITM2C ZBTB26 ASXL2 DMP1 SPATA6 ADAMTS12 NEO1 DNAH8 NFIX TNIP3 CNNM1 KIF21A RELCH FAM161A NR2F1 GABRA2 EPSTI1 TF DSG1 MCAM CFLAR CYP39A1 ZNF658 BCAS1 NOTO C1orf21 POLN IL18RAP CNKSR2 ADAMTS4 ZBED8L MYH11 HEG1 ZKSCAN5 DRD4 SYT11 NTS GAS2 TMC1 MUC19 ARAP2 IGF2R NOD2 ADAM12 GPX8 FAM107A C20orf96 GPC6 L3MBTL1 SLC37A3 PRORP DPY19L2 ZNF621 CAPN2 HDGFL3 ACTC1 SLC6A13 FAM184A LAPTM4B P2RY11 SERPINF1 XIRP2 SCN9A CD200R1 C5AR1 RSPO2 IL6ST ROR1 NID1 ACKR1 KDR PELI2 LIX1 PRKCB CD226 TANC2 ABCA12 SLC45A3 RPL18A RGS7BP TAC1 PARM1 GPR87 KCNK2 KAZN MKRN3 CACNA2D1 RASA3 SLC15A5 FMNL2 VPS39 PLPPR5 ZBTB40 SLC38A11 TDRD15 PGBD4 GARRE1 ITGA10 ANKRD30B RUNX1T1 HERC6 DUSP19 ENTPD3 SNCA PDE10A GPC3 GRM5 PRDM1 TYR HPCAL4 NIBAN1 SRGN MPP7 IFTAP SLCO1C1 PGAP4 TRHDE SPDYA EPB41L2 LRRC49 MGAM DKK4 ARFGAP1 QSOX1 CYP2U1 UPK1A CRHBP UNC80 ARHGEF17 SLC5A12 ARFGEF3 TMEM170B OTOL1 LHX9 SLC6A20 ADAP2 IL11 FSIP2 NEK5 ANGPT1 PYGO1 KLF5 AQP9 CFHR5 LSAMP HPGDS SFN GOLGB1 PLEKHG4B INSR MYO1B KLHL15 DIP2C MYO10 ZNF276 SLC45A4 CD14 FBXO25 NFKBIZ SPRR2F TMEM178B PTPRQ C5orf63 PAM AGTR1 USP49 SLC15A1 DNAH5 TRPM4 LRP2BP PCSK6 PIEZO2 TET1 ADCY1 PTPN21 SSH3 LHX4 ZNF26 CSPG5 CPM TRIM15 MAML2 YAP1 SORT1 ANTXR2 ADGRL3 CEP15 IPCEF1 LSMEM1 CADPS2 FGF14 ASAP2 OR4P4 MBD3L2 ZNF385B PI4K2A KCTD12 SNX16 DBR1 SCML1 CHRM2 ELOVL2 KIF6 SNTG1 FBN2 PCLO MOBP PTGER3 CDH11 HSDL1 CA8 EAF1 IL1RAP LEPR SLC7A8 GFRA3 ZDHHC11B SRGAP1 TIGD3 DUT H2AC25 DYNLT2 PCNX2 FAM171A1 GATA3 SYNPO2 RHBDL1 FAR2 HTN1 PLAGL1 BFSP1 POU6F2 ZC3H10 ZBTB38 AFDN FHL5 GOLGA4 ZNF35 IRX6 ALDH1A1 SLC18B1 CFAP53 ZNF510 ST8SIA1 KRTAP19-5 STEAP4 QTGAL WLS FGF7 CPD LRRTM3 NDST4 PRKD1 ZNF266 IFIH1 ADAMTS17 MAP1B AGAP4 SLC26A4 MPPED2 CYP7B1 TENM4 CFAP54 PPP2R2D SLC7A6OS GPHN ZNF268 SPRY1 ZDHHC11 MYBPC3 NXF1 LRRIQ1 TNIK NOX4 GPRC6A SPRED3 INPP5F SRCIN1 GFPT2 SIRT3 FRAS1 BMP8B TAF1C RPS6KC1 C18orf32 LMO7 HAP1 RLF VSNL1 USP30 TDRD6 FSTL1 ARHGAP21 ZNF699 CALD1 HCN1 EREG ACE ELOVL4 ZNF704 FRMD3 CHRDL1 TTC6 KCTD8 FTMT VTCN1 CDK3 CCDC200 OR52A1 RPS6KA5 SMC1B SORBS1 ANXA2 SGPL1 PATJ PRMT8 MIGA1 MYO16 ADGRA3 SI GLDC DCC FMO3 MAN1A2 SLC2A12 TENM3 UNC5C ARHGAP29 SIPA1L2 APBA1 PRKN KCNJ6 CD200 PILRA TACR3 TMEM232 DHRS9 N4BP2L1 CPE ACKR4 C2orf42 CARMIL1 IQGAP2 CIART RGS17 TCHH ZNF610 ITK SPATA31D1 EHF PURB RSAD2 ANGPTL4 FAM228B SORCS3 SLC16A10 E2F6 PARVA PECR TRPM8 ZNF333 FAM81B HOXC8 POTEC TMC2 SAMD4A CRYL1 PLA2G4C CCDC181 DMRT3 FPGT-TNNI3K EGR1 TBCEL EXOC6B PFKFB2 RAB11FIP3 YOD1 MRAS NPR3 WIPF3 RAPGEFL1 ATP10B TOX3 C20orf204 PMP22 GPATCH1 COLEC11 ACP3 KCNMA1 ANXA3 GOLM1 CCDC152 OSBPL1A LAG3 STEAP3 SLC2A9 PTPN13 RGS5 RORB TLCD2 COL5A1 ATP4B DNAAF9 ESR1 NTRK3 ITGA3 DTNA KIF1B HSD11B1L SLITRK6 NOX1 CNTN5 TMOD2 THSD7B SHISA9 PTN FSTL5 ENPEP LAMA1 DMGDH DSC2 SBF2 HNF4G SH2D4A MS4A2 CARD6 CDH18 IL17RD TEAD1 OSBPL6 LPAR1 ZBTB5 ACVR1C SLC9B1 OR52A5 MFAP3L ZSWIM6 SIM1 RABL2A EID1 PROK2 PRRT1 GPM6A CCDC158 C1orf162 SGIP1 DAW1 CLDN14 LRFN5 ZNF501 GAP43 SLC1A2 SPP1 PPP2R2B DNAH3 NDRG1 LRRIQ3 RNPC3 CCER1 FARP1 LSS EPB41L3 SEC24D PRTG LRRC27 GLUL GPR176 VPS35L SOCS7 PLCH1 SH3BGRL2 FAM13A GRIK1 PLAC8L1 DNAAF1 GFRAL MDFIC OTUD3 GASK1B GABRG3 UGT2B28 RNF152 LYPD6B CAGE1 ANKRD12 OR4C12 KLHL32 RABL2B TRPV1 INTU TESK2 ZNF776 ZFPM2 SLC14A1 MAGI1 ZNF425 SYNM EPHA3 FBXL18 CKAP4 MORC4 OR5T2 RPL12 NT5E SCEL ZYG11B ZNF711 GRIP1 FAM151B DDX60L POPDC2 LRGUK LRTM3 ZNF382 CGAS STK33 SORD CCDC172 MMRN1 PREX2 SCIN SYCP2 MAFF LPCAT2 TNRC6C SLC12A1 DCLK1 LIN7A FREM2 C9 FJX1 SORCS1 TOM1L1 TEX29 GADD45B KDM4D SPART CDH24 USP26 LRAT DPF3 AP5Z1 SH3RF2 IL15 A2M GALNT15 HTR1D ADAMTSL4 FUT2 INPP5J ENTREP1 KIDINS220 ZNF337 ABCB5 WDR31 RGS4 NPHP1 PIPOX WFDC1 ZSCAN25 MTMR3 CNGB3 DIXDC1 CUBN ATXN1L JAG1 SLC17A8 COL5A3 TGFB2 CTTNBP2 NELL1 IBSP TGFB3 NEK10 ANKS4B SMCR8 DEUP1 SARM1 DNASE1L2 A1CF ARHGAP42 CD160 RAPGEF4 MASP1 PDZRN3 PLEKHA7 C6 MARVELD2 ARHGAP28 RXFP1 MTCL1 HMCN1 GPD2 IGF1 MECOM KIF5C GRB10 HIVEP1 RGL1 GPR158 SPIRE1 COG3 KCND1 SYT9 RANBP10 CNTNAP3 IKZF4 GABRG2 CTSW TTLL7 CCND1 VAT1 TDRD12 PAK1 VCAN PRKCQ ZBED8 PHLDB2 NFIC FGF10 ADAMTS18 EMCN GRHL1 GULP1 SLCO4C1 ZNF875 PAQR6 LMLN TJP1 COL4A2 ZNF2 ADGRF1 SARNP NAV3 CLSTN2 MEP1B TUFT1 B4GALT6 LIFR SIRPA SYCP1 PIWIL2 ZNF556 ZNF419 GBP4 NDST3 PDE6H MIER2 ADGRV1 HSF4 HELB MAP9 TRIM41 EME2 NNMT AMIGO1 LSG1 MAGI2 SMAD9 CREB3L3 PALLD OR51A4 HNMT WDR73 SPATA2L DSG2 ITGA2 CYYR1 SAMTOR SFRP4 TNFRSF21 NRXN3 MYOCD RASL11A PLCH2 FBXO47 CCDC57 C10orf90 MYOCOS OSTN ST3GAL5 ALKAL1 ESM1 MDGA2 MXD1 SYT4 GPNMB ZNF585A ZNF25 MUC15 DENND4C SH3GL2 CD3E MX2 PIP4K2C NIPAL2 ZNF570 FGF9 NTM TSC1 KLHL26 WDFY3 CCND2 DYNC2H1 GOLGA6L9 CADM1 PLEKHA6 CLVS2 LRMDA SYNE1 ARPP21 MED12L GDAP1L1 CR2 NIPAL1 KIF5A MYO3A ZNF280B MAFG CYLC2 IMPACT KCNJ3 ERBB4 FGF5 PRRG4 CELA3B RSRP1 MYH2 CNKSR3 WWC2 MTTP SFXN5 FST PROM1 CTNND1 SLC17A6 AHRR ITGB8 CSN2 FMO2 ZFYVE9 RASAL2 ANKRD29 TMEM150C CD36 DMD FSTL4 ACVR2A
Column: ppat.1012341.s016.xlsx-P3_DEGs_cluster_E_imputed-Unnamed_0

Genes (203): TYRP1 CHL1 PTPRD MAP2 TRIM51 DAW1 DKK1 CDH7 MMP16 OLFM3 PFAS SHTN1 EPHA3 MYT1L RGS8 NOVA1 OSR1 PTPRZ1 CADM2 CHODL CREB3L3 GRIA4 F5 FSTL5 GPC3 OPCML RSPO2 GNAI1 GRID2 AMY2A BMPER PCDH18 GUCY1A1 THSD7B CALB1 TDO2 AKAP7 COL1A2 GABRA2 PLA2G4A NCAM2 DGKB FOXP2 CNDP1 CHML MYOZ2 SORCS1 TENM3 FAM133A OR5T2 EID1 HGF CTNNA2 NR4A2 ADGRL2 GAP43 FHL5 BMP5 GRM5 NTS KCNIP4 RIPPLY2 AGAP1 ANO3 KCNJ3 MRC1 SOX11 KCNQ3 KCNN2 STOML3 GABRB2 FST PDGFC COL22A1 ELOVL4 C1orf21 IFI30 MAB21L1 LRP1B CLIC5 FAM171B CDO1 CTNNA3 ARSF PCDH7 COL11A1 SEMA3C REELD1 ANKEF1 BMP3 DACH1 PDK4 MMRN1 VTCN1 DDX60 SLC17A6 HLF BEND5 FXYD1 PAPPA MDGA2 RASSF9 TRPA1 TYR STK32A SETBP1 NOL4 PRDM9 UGT2B11 TTPA TTC6 CYLC2 CCDC172 ASB15 ZFHX4 C1orf226 NLGN4Y SCN1A PKHD1L1 HDX NEUROD1 FOXI1 SLC7A9 TECRL RUNX1T1 HPGDS HAPLN1 SNAP25 PPP1R3A SLC38A11 TBC1D4 PPM1H ADGB TENM2 VGLL3 OR2F1 GNGT1 CAVIN2 MPDZ LINGO2 CNTN5 VSNL1 HNF4G PCDH15 SI HTR2C CALCRL SEMA3E CHRM3 CXCL6 PKIA TM4SF18 PLSCR2 ANO5 SPANXB1 NRK VSTM5 TEX36 CASP4 TEK PDGFRL FSHB SLC34A2 TRIM48 SLC13A1 MUC19 GRIA2 MNDA PRLR GJA8 RSAD2 FGF2 CA2 FAT4 GRIK2 BRINP2 MAOB GUCY1B1 FMN2 PAM ETV1 LSAMP ABCD2 LY6G6F-LY6G6D TMEM207 GALNT13 EPB41L2 TRIM49B SEMA3D SLC6A15 PCDH17 OR4P4 NRXN1 ANO4 NOX4 EFNA5 CYRIA DSC3 SPOCK3 ACKR1 PRDM5 PLCB1 ESRRG
Column: ppat.1012341.s016.xlsx-P3_DEGs_cluster_E1_imputed-Unnamed_0

Paper: PMC11563402 (part 2 of 2)
